Paper: PMC7170645
Gene lists read by software from the paper's tables and supplementary files (Rummagene). Names were converted to human gene symbols, whatever the organism studied; row order is not kept.

Column: ott-13-3197.nxml--Gene
Caption: metastatic samples. The top 10 up- and down-regulated DEmRNAs and DElncRNAs are shown in **Tables 2**  Top 10 Up- and Down-Regulated DEmRNAs in Tumor Tissues Between Metastatic LUAD and Non-Metastatic LUADPGCALBB3GALT2CRHR2WIF1UGT2B15SLC5A9ERVFRD-1NXF3MLANACHGBUPK1BCALYA2ML1RHCGFAM228ANEFLNKAIN1KRT81RHOV
Genes (20): KRT81 RHCG WIF1 MLANA RHOV NKAIN1 CHGB ALB B3GALT2 UPK1B NXF3 PGC A2ML1 CRHR2 FAM228A UGT2B15 ERVFRD-1 CALY NEFL SLC5A9
